Source: Rummagene, which extracts columns of genes from supplementary tables. Genes are given as human symbols even where the study used another organism, and not in the table's order.

Genes (5): ISCA2 DPH3 NUBP1 ISCA1 ABCE1
Column: BIT-116-610-s009.xlsx-Sheet1-access_to_Saccharomyces_Genome_Database_and_UniProt_on_01_08_2018
Caption: Supplementary information  Click here for additional data file

Paper: PMC6492170
